Paper: PMC12027539
Source: Rummagene, which extracts columns of genes from supplementary tables. Genes are given as human symbols even where the study used another organism, and not in the table's order.

Column: ijms-26-03809.nxml-Table_3-Antibody
Genes (5): RDH10, FABP5, FOXC1, MMP2, FOSL2
